Paper: PMC10842677
Gene lists read by software from the paper's tables and supplementary files (Rummagene). Names were converted to human gene symbols, whatever the organism studied; row order is not kept.

Column: jhype-42-399-s001.xlsx-supplementary_table_1-Unnamed_6; jhype-42-399-s001.xlsx-supplementary_table_2-Unnamed_7
Genes (40): ASAH1 ASAP2 CCHCR1 CDH18 CLCN6 CLP1 CSAD CSMD1 CXCR4 EML6 EPB41L1 FGF5 FTO GDPD1 HLA-DRB5 INTS8 KIAA2013 MAP2 MECOM MTHFR MYOD1 NAA25 NPR3 NTMT1 PCDH7 PHLPP1 PLCE1 PRDM11 PREX1 PTPRD RGL3 SDK2 SEC23IP ST8SIA4 TESK2 THADA TLE4 TRPC4AP TSHZ3 ZNF831
